Paper: PMC10894079
Source: Rummagene, which extracts columns of genes from supplementary tables. Genes are given as human symbols even where the study used another organism, and not in the table's order.

Column: 10238_2024_Article_1299.nxml-Table_3-Representative_gene
Genes (10): NFATC1, FSTL5, B3GNT6, RBMS3, ATP9B, TRABD2A, ANXA10, ATP6AP2, TRPS1, SALL3

Column: 10238_2024_Article_1299.nxml-Table_4-Representative_gene
Genes (18): BCL11A, FOXP4, SLC22A31, MUC5B, PSG5, LRRC46, LZTFL1, SFTPC, OAS1, MAPT, MUC4, ATP11A, AK5, KCNN3, HLA-C, SLC6A20, KEAP1, THBS3
